Paper: PMC9535988
Gene lists read by software from the paper's tables and supplementary files (Rummagene). Names were converted to human gene symbols, whatever the organism studied; row order is not kept.

Column: 12915_2022_1426_MOESM1_ESM.xlsx-Table_S1-Unnamed_1
Caption: In our proposed two-step approach (Fig. **1**)  Additional file 1: Table S1. TF ChIP-seq datasets of in human cell/tissue types. Table S2. TF ChIP-seq datasets of in mouse cell/tissue types. Table S3. Summary of datasets in 67 human cell/tissue types. Table S4. Summary of datasets in 64 mouse cell/tissue types. Table S5. Enriched GO terms for genes closest to uniquely active CRMs in human H1 embryonic stem cells. Table S6. Enriched GO terms for genes closest to uniquely active CRMs in the human brain tissue. Table S7. Enriched GO terms for genes closest to uniquely active CRMs in mouse E14 Embryonic stem cells. Table S8. Enriched GO terms for genes closest to uniquely active CRMs in the mouse brain tissue. Table S9. Enriched GO terms for genes closest to universally active CRMs in 67 human cell lines/tissues. Table S10. Enriched GO terms for genes closest to universally active CRMs in 64 human cell lines/tissues
Genes (1324): TERT, ATF2, ZBTB33, IRF1, KLF15, ELK4, NR3C2, HMGA1, FLI1, NR0B1, NONO, POLR2H, ZNF19, TEAD4, ATF6, ZNF619, ZNF318, ZNF441, ESRRA, E2F2, IRF4, SUMO2, ZNF548, TET3, ZNF534, HOXA6, MAML3, CTBP2, ZNF33B, GTF3C2, ZNF33A, FOXP2, ZNF366, KMT2B, FOXK1, PHF8, NKX6-1, ZNF69, MBD3, OTX1, ZNF585B, ZSCAN20, ZNF681, BCL6, THAP11, SETD1A, LMO1, ZXDB, SRPK2, SMARCE1, ZNF260, FOXO1, CDK6, UBP1, ZNF737, HOXC6, RUNX1, HOXA13, RUNX1T1, CEBPA, PTPA, MPHOSPH8, HHEX, BCLAF1, FOXC1, PRPF4, CBX6, DDX21, LEF1, ZNF383, ZNF331, ZNF143, SOX4, ZNF816, NEUROG2, ZNF543, ELF2, AHRR, ZFP64, AHCTF1, ING2, SNRNP70, EVX1, SRCAP, PRDM4, ZNF667, NFE2L2, OSR2, DDIT3, TARDBP, CTBP1, ZNF484, KLF12, NR4A2, CTCF, STAG2, NFKB2, NCAPG, ZNF92, CENPT, ZNF100, NFKBIA, TAF7, PHIP, NME2, STAG1, ZNF580, NR2F2, SMARCA1, ARID3A, GTF2B, ZNF17, GREB1, REL, ING5, ELF3, ZNF3, AR, HOXA10, ZNF224, MAPK1, STAT1, KLF11, FASN, ZNF433, RBL2, CDK7, MEF2C, SCML2, XCL1, DIDO1, ZNF133, SRC, HOXB8, MAFK, ZNF554, MECOM, CCNT1, NSD2, ZFP42, TRIM22, PHF2, ZNF610, DNMT3B, MORC2, ETV6, ZNF222, DAXX, TAT, PRKDC, NANOG, SP2, SNAPC2, MAX, ZNF562, RBPJ, HOXA4, MRE11, GRHL3, ZNF644, KDM5C, BRPF3, HSF4, OVOL2, POU5F1, IRX3, ZNF776, CEBPG, DMRT1, ZNF714, BARX2, IGF1R, ZBTB35, ZNF581, KMT2D, KDM2B, MEIS3, MYBL1, RUVBL2, POU2F2, ZNF565, NFE2L1, CREB1, ZNF516, ZNF235, SMAD3, GATA3, CBX1, JUN, USP7, USP49, FANCD2, LMO2, NCOA4, NKX2-2, SREBF1, PAF1, MEOX2, CREB3L4, NFIC, USF1, ZNF552, SOX13, ATF7, GAPDH, RPA2, ZNF134, HLTF, MAZ, ZNF304, ZNF792, ASCL2, ZNF350, ZNF28, ZNF529, TAF1, CBFA2T2, FOXG1, ZNF613, CEBPZ, CREB3, SATB1, GATA1, LOXL1, SALL4, INTS12, NR0B2, CEBPD, CDC5L, HECTD1, TRRAP, SS18, TFEB, TGIF1, CBFA2T3, IKZF5, ZNF202, CBX3, ERF, JDP2, HAND1, HOXA5, ZNF205, HBP1, ZNF680, SOX15, DYRK1A, FERD3L, BRD3, ZNF571, ZNF800, GATA4, ZNF550, OVOL3, MBOAT4, ZNF140, IRF2, PIAS4, ZNF525, PBX3, ADNP, E2F3, ZNF695, ASXL2, PAK1IP1, AHR, ZNF573, WRNIP1, ZNF561, PPARA, ZNF354B, ZNF8, MXD1, MYF5, ZKSCAN8, ZKSCAN3, HIVEP1, NKX2-5, ZNF749, GLI1, KDM1A, JARID2, BHLHE41, TCF7L1, PCGF2, UBE2I, ZNF654, HIRA, FOXF2, ZNF682, IKZF2, TSC22D4, MYCN, ZNF135, ZNF615, FOXK2, FXR1, SCRT1, ZBTB1, ZNF282, PRDM6, SPIB, NFE2L3, MBTD1, ZBTB4, TCOF1, EP400, ERG, GLI3, BTF3, H1-5, CIC, SSRP1, ZNF492, ZNF671, ZNF333, INSM2, HOXB6, FOXR2, FOXO3, CHD3, IRAK1, CDK8, HAND2, FOXA2, MRTFB, ATRX, ZNF302, ZNF12, ZNF701, ZNF563, GLYR1, RELA, MYOD1, SKI, DROSHA, ZNF513, NFYC, RLF, CAVIN1, METTL3, RYBP, ZNF879, LRWD1, ZNF101, ID2, HSF1, ZNF783, SIX2, ZNF687, DKK1, ZNF730, BARHL1, IL1RN, ID4, NCOA3, HNF1A, ASCL1, DRAP1, HOXA11, TBL1X, TFCP2, BBX, ZNF567, ILK, LCOR, GFI1B, ZNF528, ZNF467, ZNF641, ZNF530, ASH2L, ZNF429, NFATC4, ZNF398, NR1H2, CHD8, IRX2, TTF1, SETX, ZNF146, ZNF501, GTF3C1, ZNF280A, NR1H3, ZSCAN5B, ZNF22, SRF, CHAT, HIF1A, ASXL1, ZNF574, HDGF, GATAD1, MXD3, UBTF, CDX1, ARID5B, ZBTB10, CREBL2, CEBPE, TCF12, HOXD11, KAT2B, SMN1, PPARG, IRX5, POLR2B, SMAD1, ZNF124, DPPA2, SUMO1, BCL11B, BANP, EZH1, WT1, ZNF16, ZIM3, DEK, CTNNB1, MAF, ZSCAN16, ORC2, ARID1B, ZNF880, NCOR1, ELK3, ATF5, BCAT1, GTF2E2, DLX1, JMJD1C, TRAF7, DBP, MYB, LMNB1, CTCFL, ZNF114, ZNF708, EGLN2, HES5, BANF1, H2AX, HEY1, ZNF391, BHLHE40, IKZF1, TFAP4, NEUROD2, ZFP2, IRAK4, NFE2, TERF2, GTF2I, BRF1, ZNF784, MYT1, XRN2, ZNF324, CHAMP1, ZNF584, SMARCA2, PAX2, HOXA2, CBX5, ZNF587, FOXD3, OGA, E2F8, ZNF281, TBX5, RFX2, BCL3, ZNF284, NELFE, TEAD2, PYGO2, STAT5B, PITX1, ZNF823, CUX1, MSC, KLF6, ZFX, SIRT6, L3MBTL3, RUNX3, BCOR, H3-3B, ZKSCAN5, GABPA, ETS1, ZFP28, ZNF280D, ZNF24, ZNF184, ZIK1, CD74, ZNF354C, ZNF519, ZBTB8A, NFKB1, GLI2, CARM1, ZMYM3, DPF2, GTF2F1, HOXD4, ZNF623, ZFP57, SOX17, HOXC8, ZNF706, TRIM24, HP1BP3, NFATC1, ZNF621, BRD2, TAF3, ZNF320, ZFHX3, NFIA, PCGF6, ZNF592, ZSCAN2, H2AZ1, SMARCA4, HOXB4, RXRA, RCOR1, HCFC1, ZNF595, HLF, ZIM2, ZNF26, ZNF486, HCFC1R1, ZBTB40, TBXT, PAX8, RAX2, HINFP, BACH2, RARA, PATZ1, MSX2, SIX5, HOXC9, ZNF697, FOXP3, ZBED1, PARP1, MAP2K1, MIER1, ZNF182, NR2C2, LYL1, MRTFA, BACH1, AGO1, NCAPH2, ZNF611, ZNF791, HES1, ZNF266, ZNF300, AUTS2, ZNF782, ID3, JUNB, RPA1, TBP, ERCC3, ZNF41, RBL1, RNF2, ELF1, ZNF750, ZNF83, CRY1, SMARCA5, ZNF582, MXI1, ZSCAN29, KLF13, ZNF285, GTF3A, ZNF808, SVIL, PHOX2B, BCL11A, TOX4, KDM4C, ERCC6, HOXB2, KLF9, BACC1, ZSCAN22, TRIM25, CDX2, GLIS1, ETV7, TOP1, POLR3GL, ZNF793, ZNF169, SP7, CBFB, MCM2, ISL2, MAP1LC3A, RARG, HMG20A, ZC3H8, MTOR, HES2, NKX2-1, LHX3, CDK2, MYNN, GRHL1, ZNF445, SETBP1, MYBL2, VEZF1, ZFP69, E2F1, MITF, YY1, ZNF589, ZNF141, E2F7, RING1, ZNF417, ZNF354A, ZNF343, LHX2, NFYB, RUNX2, PITX3, KLF4, SP1, NCAPG2, EPOP, CHD7, TFDP2, NFRKB, ZNF273, ZNF768, SRPK1, ERCC2, ZNF44, EED, NRF1, KAT5, HMGN1, ZEB2, HOXC11, ZNF430, BRD1, ZFAT, DUX4, EGFR, ZNF555, HNF4A, SIN3A, FOXO4, BPTF, ZXDC, IRF8, GUCY1B1, NKX3-1, ZNF257, BRD9, HDAC8, ZFP37, DCP1A, ZNF620, TLX1, BATF3, ZNF449, MSX1, ZNF138, PGR, MEF2A, SSU72, AEBP2, MYF6, NHLH1, ZNF674, PKNOX1, KDM5B, FOXA1, MCM5, NUP153, ZNF250, TCF4, PRAME, ETV5, TP53, AATF, TCF7L2, MEIS1, BAHD1, ZNF248, CDKN1B, ZNF547, METTL14, HOXD1, PRDM2, ARRB1, ZNF263, STAT4, SNAPC5, RELB, EPC1, TBL1XR1, NCOA1, DPF1, ZBTB11, MNT, ZNF764, SNAPC1, TBX3, GTF2A2, NFAT5, ICE2, ZMIZ1, SMAD5, ZNF778, SMAD4, ZNF217, MEF2B, E2F4, SON, CCND2, TOE1, HIC2, ZBTB18, ZMYND8, BRF2, POLR2M, ADNP2, ZNF790, KDM4B, ZNF45, NR2F6, LIN9, HOXD9, ISL1, CASZ1, ZNF395, PGBD5, HMGN3, ZEB1, ZBTB7B, CHD1, ZNF37A, MCM7, POLR2A, HJURP, ASH1L, LEO1, THAP1, ZNF837, MIXL1, ZNF846, TFE3, SOX11, ZNF479, GTF3C5, ZC3H11A, HOXA9, ZNF483, ZNF324B, ZNF132, ZNF442, CBX7, ELF5, CSNK2A1, EBF1, DOT1L, ZNF557, HNF1B, TCF7, TRIM28, ZNF75A, SGF29, RAC3, DEAF1, BTAF1, ELK1, ZSCAN31, ZNF418, PHF20, PPARD, ZNF287, ZNF436, HNRNPLL, POU2F1, ZNF860, TCF21, EPAS1, ZNF586, KDM6B, ICE1, ZNF438, ZNF432, PIAS1, STAT2, ZNF566, RB1, BARX1, NUP98, ELL2, NR1D1, MED12, PAX6, PGBD3, ZNF596, SP4, ZNF605, ZNF707, KLF8, ORC1, ZNF532, MCM3, OTX2, PAX3, COIL, SFMBT1, HOXA1, SUPT5H, ZNF90, MEPCE, ZNF335, ZNF460, CHRM2, ZNF334, ZNF180, ZNF468, BATF, PRMT1, CAMTA1, MTA2, CEBPB, MBD4, ZNF10, BRD7, SMARCC2, ZNF225, CENPC, HIVEP3, YBX3, CNOT3, ZNF211, ZFP3, SPI1, ELF4, CREBBP, SF1, FOS, ZNF639, ZNF175, ZBTB2, TASOR, CSDE1, SREBF2, ZNF76, ZNF419, ZNF627, WWTR1, TBX21, ZBTB42, SIRT1, SMC3, L3MBTL2, BMI1, E2F6, GLIS3, SOX10, TET2, FEV, ESCO2, PAX5, EWSR1, POLR3G, TTF2, ARNT, NOTCH1, MLLT3, CHD2, PRMT5, TFDP1, FEZF1, AFF4, ZNF616, ZKSCAN2, FOXM1, RAD51, ZNF292, ARID1A, ZNF618, FOXP1, EMSY, ZKSCAN1, EGR2, ZNF423, BDP1, LARP7, ZNF789, MEF2D, SFPQ, PLRG1, EHMT2, MEN1, ARID3B, ZBTB6, FOXD2, NELFA, ZZZ3, ZNF488, FUS, FXR2, EOMES, NIPBL, KAT7, ZNF485, HDAC1, PWWP2A, SIX4, PDX1, TEAD1, FOXF1, ZNF48, HSF2, L3MBTL4, RFX1, HDAC6, NFATC3, SRSF3, EP300, ZNF496, AGO2, JMJD6, DDX11, ZBTB17, ZNF490, NOTCH3, HOXB5, ZBTB14, VDR, ZBTB16, NR2E3, EMX1, ZBTB26, PHF6, KLF17, CBX2, TOP2B, DLX6, HDAC4, ZNF71, EPO, ZNF81, ZNF214, MCRS1, RPE, PSMD1, SETDB1, IRF3, ZNF274, NR1I2, ZNF311, ZNF692, KLF10, MED1, KLF1, ZFP82, IRF5, PCGF5, KLF7, FOSL1, RAG1, LMX1B, EGR1, ZNF518A, INTS3, TAL1, ZNF384, ZNF165, LMTK3, TSHZ1, ZNF7, NFYA, TP63, ZNF322, WDHD1, MYOG, PML, APOBEC3B, PCGF1, MAFB, CHD5, ZNF18, ZNF157, NFIB, NEUROD1, PTPN11, MYC, DNMT3A, ZNF502, ZMYND11, CBX4, ID1, GATAD2B, ZNF267, ZNF212, ZNF785, ZFP41, PBX2, ATOH1, KAT8, ZFP14, SP3, ZNF254, U2AF1, ZNF527, TFAM, GLIS2, TERF1, PCF11, ZNF774, ZNF2, MEIS2, GMEB2, PALB2, ZSCAN5A, ZNF780A, ZFP69B, LHX6, PBX1, KLF5, ZNF600, GMEB1, RXRG, BMAL1, RBP2, ZNF585A, PROX1, RFX5, DICER1, TGIF2, EGR3, CBX8, MDM2, ZNF25, PRDM10, MBD3L2, SOX2, WDR5, ZNF564, PRDM12, SMC1A, FOXN3, MECP2, TP73, ZBTB7A, ZNF506, ZNF711, CLOCK, SUZ12, ETV4, ZNF684, CREB3L2, THAP4, SMC4, ZBTB39, ZNF407, ZNF454, STAT3, HOXB13, ZNF341, DMRT2, ZNF93, XBP1, HOXB1, ZNF664, TRPS1, ZNF540, ZNF181, GLI4, SNAI1, HDAC3, ZFP1, ZNF891, FOSL2, GPS2, ZSCAN23, ZNF264, POLR3A, CD59, ETV1, NR2F1, SPDEF, TCFL5, ZNF649, DDX20, DR1, MBD2, PRDM1, ZNF57, SMARCC1, KAT2A, ZNF766, KDM5A, ZBTB12, NR4A1, PRDM11, ZNF410, SPIN1, ZNF805, CDK9, ETS2, DDX5, ZNF597, WIZ, KDM1B, ZNF329, SAP30, BMAL2, SUPT20H, ZNF425, XRCC4, PRDM14, ATF4, PLAG1, CHD4, MAFF, ATF7IP, ZNF705G, ZNF662, RBCK1, ZNF480, NKX2-8, SNAPC4, ZNF614, DLX4, NCOR2, AFF1, ATF1, KDM4A, LHX4, KCMF1, MAFG, CREM, SP140, OGT, JUND, SMARCB1, ZNF35, ZNF558, STAT5A, DMC1, KLF16, TAF15, ZNF439, RAG2, ZNF875, INTS11, ZNF777, MYH11, KDM3A, CCNT2, GRIP1, PTTG1, ZNF799, NR3C1, ALKBH3, ZNF223, EZH2, CDK12, HNF4G, UHRF2, ZNF675, RBBP5, ZNF512, USF2, HES4, FOXJ2, RAD21, ZNF197, SMAD2, EBNA1BP2, ZNF207, JAZF1, ZNF34, BRD4, ARID2, GZF1, KDM6A, HIC1, HMBOX1, ZNF346, ZNF154, BRCA1, CREB3L1, GRHL2, SNAI2, ZNF136, IRF9, ZBED4, E2F5, LMNA, YBX1, ZNF121, ATF3, ZNF431, ZBTB49, ZNF394, EBF3, CGGBP1, ZNF30, ZNF362, SIRT3, ZBTB48, CASP8AP2, ZNF570, DLX2, ELL, DNMT1, ZFP90, PPARGC1A, ZNF669, MZF1, HES7, HOXC13, TLE3, KLF3, COPS2, NEUROG3, RBAK, NBN, SOX3, ZNF716, ZNF317, INO80, ZNF85, POU3F2, HEXIM1, LDB1, GATA2, YAP1, ARNT2, HOXB7, ZNF736, ZNF337, HEYL, F2RL1, PMEL, TDRD3, NR5A2, NFIL3, ZNF440, ZNF189, POLR3D, ESR1, RORA, MLLT1, FOXQ1, ALX4, MTA3, CAMTA2, MTF1, PSIP1, NKX2-3, REST, TET1, FOXH1, GATA6, TFAP2C, NKRF, HNRNPL, HESX1, TFAP2A, RUVBL1, KMT2A, ZNF414, REPIN1, WNT3A, ZIC2, ZNF786, HDAC2, ZNF740, SIX1, POLB, CIITA, LHX5, NPAT, PRDM9, STAT6, ZNF765, ZNF770, ZNF382, ZNF626, KDM3B, HOXD13, EHF, ZNF74, RFX7, ZNF283, ZNF239, ZNF236, SND1, GCG, ZNF75D, CDCA2, ZNF549, SOX9, SCRT2, HOXA7, BRAF, ZNF84, FGFR1

Column: 12915_2022_1426_MOESM1_ESM.xlsx-Table_S2-Unnamed_1
Genes (676): KLF1, ATF2, CBX1, PPARA, MYBL1, HLF, VDR, PRDM15, FOXF1, DNMT3B, POLR3D, MSL2, PCGF6, ZNF683, SOX4, DLX3, JUNB, CDYL, CDK7, ONECUT1, KMT2C, IKZF3, BAZ1A, SPIN1, NFIC, NKX3-1, ASXL1, CSTF3, HNF4A, KDM3A, ELK4, ETS2, KAT5, SALL4, PAX3, DLX5, TAF10, DMC1, MSL1, TBX5, ELF4, SPIB, CEBPE, PBX3, STAT3, SFMBT1, KMT2A, CXXC1, TCF4, NUP98, RXRA, PRDM14, DPY30, MORC3, POLR3A, KDM2B, PKNOX1, GATA3, SOX2, IKZF2, MRTFA, KLF4, MED23, PTF1A, HOXA9, CBX6, SHOX2, TFAP2A, NR5A1, POU3F3, ETV6, OSR1, JUND, GATA5, ASH1L, RUNX1, HCFC1, PCGF2, SETDB1, MLLT3, AIRE, CBX8, ATF3, PHF8, KDM4C, ZIC3, CBFA2T2, POU2F1, NCOA2, TBXT, SOX6, CRX, OGT, HNRNPL, JMJD6, HNRNPU, TEC, SIX1, GABPA, BACH1, TAF12, KLF5, BRCA1, STAT4, RAP1A, TCF12, TWIST1, NFYA, GFI1B, PHF5A, ZKSCAN1, KDM5B, ATF4, HEXIM1, RNF2, EZH2, DDX5, CBFB, HDAC2, NFYC, BRD4, DROSHA, LBR, NELFA, HIRA, NR1H2, GMNN, NKX2-1, PRDM1, RORC, H2AZ1, CHD8, EGR1, LEF1, GTF2B, MAFB, SIN3A, ESR1, USF2, GATA2, NR4A1, MAFA, ELK1, NELFB, TBX19, MSX1, GTF2F1, HDAC1, LMO2, NKX2-2, SRSF1, TFCP2L1, GATA6, NLRC5, LMX1B, IRF7, PPARG, TP53, REST, GLI1, ATOH1, RELB, NLRP3, SATB1, TBX3, HOXB4, BCL11A, ASCL2, RARA, EP300, GTF2E2, WT1, HMGA2, TFCP2, NSL1, SMC1B, WDR5, CTCF, ERG, RFX1, TAF9B, SPI1, SAP30, SALL1, RBPJL, SPEN, NR0B2, THRB, RFX3, MZF1, ASCL1, CREB1, IRF4, SOX11, GATA1, SUMO1, USF1, NR5A2, MAZ, SPNS1, RUNX3, ZFAT, ZNF568, AEBP2, KMT2B, EBF1, SMARCAD1, H1-0, HSF1, SUPT5H, RUNX2, ELOB, CDK9, SUPT6H, DPPA2, KDM4A, ZSCAN5B, HAND1, MED26, RFX5, CDK8, MAFK, HEY1, TOP1, HMGA1, NPAS4, UBTF, ELK3, PRDM4, BATF3, SREBF1, MBD2, STAT5A, H1-3, TFE3, TET1, ELL2, IRF1, ASH2L, SMAD3, KDM5A, NKX3-2, DMRTB1, AFF4, BRWD1, PAX6, HIF1A, NEUROD2, TFAP2C, NR2F2, PPARGC1A, PHF6, BRD3, CEBPB, FOS, RELA, BHLHE40, BRD9, PAF1, ZIC1, MYC, AURKB, RCOR1, ATF7, NFIB, KDM5C, SAP18, E4F1, MEF2C, NELFE, TEAD2, CTCFL, CEBPD, SF1, TCF7L2, LHX6, UTF1, PDX1, DNMT3A, IKZF1, BHLHA15, GFI1, HOXD13, MYF5, PBX1, AUTS2, NFYB, USP16, HHEX, PROX1, EHMT2, NCAPH2, POLR2B, TDG, BRD2, NR3C1, PITX1, MBD3, DZIP3, KDM2A, SATB2, TAL1, HDAC3, TAF7L, CTNNB1, POLR3GL, FOXG1, SMAD1, PWP1, TBP, TBX6, GLI3, SUV39H1, ZNF431, SIRT6, FLI1, TP63, AR, STAT2, ZIC2, H3-3B, CHD2, BARX1, FOXA3, PBRM1, SIX4, TERF2, RYBP, LYL1, HDAC9, ZFPM1, ONECUT2, DNMT1, ING1, MXI1, SINHCAF, SMARCC2, RAD21, NFIA, CLEC4F, HRAS, MEF2D, STAT6, ZNF384, POLR2A, ETV2, E2F1, LUZP1, MTOR, ZNF322, KLF6, PHRF1, MYO1C, GTF3C1, PER2, ERCC3, TBR1, NFATC2, KAT8, E2F3, RAG2, PRDM16, FOXK1, TCF7L1, SMAD2, NRDC, RBFOX2, MPHOSPH8, RBBP5, THAP11, POU3F1, GRHL2, TLX1, MYB, THAP1, PAX5, FEZF2, BATF, NFE2, PARP14, MBOAT4, OTX2, NFATC1, TET3, SCML2, PHIP, RAD23B, WIZ, CBX7, FOXD3, PHC1, HNF1B, SRC, NUCKS1, KDM1A, MYOG, PSMB1, MED1, SMARCB1, TRIM33, ARID4B, CEBPG, SOX10, FOXL2, ESRRA, TCF3, YAP1, ZBTB17, RAG1, TGIF2, TGIF1, MCRS1, LHX3, POLR3G, BTAF1, TBX20, SSRP1, TOP2B, ISL1, DDIT3, GATA4, KMT2D, ESRRB, SS18, SMCHD1, HOXD11, NRF1, ERF, SIRT1, MTA2, NANOG, JUN, RFX6, XBP1, HOXB5, SOX9, HOXC9, TMPRSS4, GRIP1, CDX2, HEY2, ARID3A, IRF8, LEO1, ESR2, NCOA1, EBF2, USP7, RXRG, KDM6A, ATRX, INSM1, NACC1, SIN3B, MBD4, KDM6B, HES1, KANSL3, LMNA, HSF2, NBN, GLI2, PARP1, FOXO1, AFF3, INO80, POU3F2, ATF7IP, THRA, NUP153, BACH2, CDC73, ETV5, BMI1, NR0B1, REL, FOXP3, MYOD1, EGR2, FOXO3, SMARCC1, HOXA13, STAG1, TFAM, HNF4G, CHD1, PHF19, RCOR2, LHX2, SUZ12, EHF, SMARCA5, NEUROG2, TEAD1, STAT5B, MEIS1, EZH1, ETV4, FOXA1, EED, TEAD4, CRTC2, KAT2B, ABCC9, TBX21, TFAP4, MECP2, ZFP57, NIPBL, LMNB1, CRY1, ELF5, ZC3H11A, CBX5, EOMES, H2AX, NR1H3, RARG, IRF2, PRDM13, NR6A1, NKX6-1, AICDA, YY1, GSK3B, HELLS, RORA, SLC44A1, REPIN1, SOX3, CLOCK, RBPJ, BCL3, RUVBL2, SLC5A5, MTF2, SRSF2, SMYD2, HOPX, DGCR8, NPAS3, MAPK8, DMRT1, ACSS2, FOXA2, NR1D1, SMARCA4, BCL11B, TRIM63, BHLHE41, CHRM2, RUVBL1, AHR, NR1D2, MAF, SMC1A, CAPG, PRDM9, ZBTB2, BMAL1, OLIG2, FGFR1, TNNI2, RFX2, IRF3, ZBTB16, SMYD5, ZMIZ1, MEN1, TOP2A, PML, KLF3, PHOX2A, TASOR, SMAD4, KLF15, BRDT, SMC5, STAT1, GLIS3, CEBPA, CHD4, ELF1, DAXX, POU5F1, CTR9, CUX2, NFE2L2, NCOR2, MEF2A, NOTCH1, DPF2, CRY2, FOSL2, DDX21, NCOR1, NEUROD1, DNMT3L, NCAPD3, ZFX, ZNF143, TET2, TRIM28, BAZ2A, NFIL3, NCOA3, ARID1A, OVOL2, ACTB, TAF2, TERF2IP, TAF3, SAP130, MITF, MAFG, KDM4B, ZMYND8, CHD7, ELL3, CBX2, CLK1, GPS2, NPAS2, MRTFB, PAX7, RIF1, SUV39H2, MED12, TCF7, SIX2, PHF20, E2F4, MAX, FOXP1, CBX3, METTL3, SOX17, NONO, TAF1, PER1, PAXIP1, EP400, SUMO2, LDB1, PRDM5, ZFP42, FOSB, SMC3, KDM4D, BCL6, ETS1, TNFSF11, EPOP, JARID2, SETD1A, RAD51, RB1, ZNF335, NKX2-5, HAND2, RARB, DICER1, CCNK, GRHL3, SRF, GTF2A1, SP1, ELL, MBD1, STAG2, ZACN, CREBBP, MAFF, BAZ1B, SP7, MYCN
